Source: Rummagene, which extracts columns of genes from supplementary tables. Genes are given as human symbols even where the study used another organism, and not in the table's order.

Genes (6): C2, C7, C4A, C6, C3, C5
Column: 41467_2024_53972_MOESM1_ESM.pdf-16-Unnamed_0; 41467_2024_53972_MOESM1_ESM.pdf-16-Unnamed_34; 41467_2024_53972_MOESM2_ESM.pdf-19-Unnamed_0; 41467_2024_53972_MOESM2_ESM.pdf-19-Unnamed_34

Paper: PMC11541863
